Source: Rummagene, which extracts columns of genes from supplementary tables. Genes are given as human symbols even where the study used another organism, and not in the table's order.

Genes (15): AGAP1, AGPS, B3GALNT2, CHLSN, DGKZ, FANCC, FN1, IRS1, LHPP, MRPS22, NAV3, RC3H1, SIPA1L1, SORBS2, UBE2D3
Column: hc9-7-e0328.nxml--Human_gene
Caption: also analyzed by the hybrid capture-sequencing (Tables 1, 2, and Supplemental Table S9, http://links.lww.com/HC9/A682). HepG2-hNTCP-C**4**  HBV-human junctions in HCC clinical samples determined by RAISING-sequencingHERC2P3C7orf50AC114689.3(intergenic)MRPS22SORBS2IRS1SIPA1L1FANCCRC3H1AC107419.1NAV3UBE2D3MIR181A1HGLHPPFN1B3GALNT2AGPSAC090578.1AGAP1DGKZ

Paper: PMC10697629
